Paper: PMC3896667
Gene lists read by software from the paper's tables and supplementary files (Rummagene). Names were converted to human gene symbols, whatever the organism studied; row order is not kept.

Column: 1755-8794-7-2-S1.xls-S3-mutations-Unnamed_10; 1755-8794-7-2-S1.xls-S4-mut_genes-Table_S4_List_of_genes_with_protein-altering_somatic_mutations
Caption: A 5**1**  Additional file 1Contains tables of summaries of variants, variant lists, gene lists and pathway lists  Click here for file
Genes (220): SERPINA1, NPAT, CHD5, MTBP, NAALADL2, WDR87, MIGA1, DDN, TTLL3, CDC27, PARP9, ZNF514, SPINK5, TSC1, MYH4, SPACA9, RABGAP1L, CILP, TRMT61A, MUC16, PEG3, CYP2A13, EP300, ZNRF3, RNF208, NSG1, SMCP, ZNF511, PPP1R3A, HPS3, BOD1L2, PRPF38A, NLRP5, TCTN3, PCDHA1, NDN, USP34, KRT37, OR6C1, XYLT2, DOCK5, SDK2, PCDHB15, MTOR, PDE1C, PRCP, ZNF709, SCN5A, C5, PRKAR1B, OR4N4, OR5M11, PI4KA, PLCB3, FAM47C, ZNF142, ZMYND11, DOCK1, PPP4R3A, LAMA2, FAM167A, ZNF613, KPNA6, ATP13A3, DNAI3, PTCD2, SESN3, PALM, LRP2, ARHGEF4, ZFHX4, SERPINE2, SRC, ALDH9A1, SPHKAP, LRRC49, ZNF682, TMEM132C, SAMD3, NCKAP5, LRRC43, CAMSAP1, FOXN2, TRPC4AP, PAXBP1, PGBD4, MYO9A, MMP7, OBSL1, STAT1, IRAK3, DCHS2, BAG1, ERO1A, PRKG1, XKR5, TTI1, USF3, FAHD1, NPAS3, RBM5, DOT1L, TRAT1, TTN, NBAS, SMPD2, THEM6, LMBRD2, HNRNPA1, PNPLA1, SYNE2, RANBP3L, DIO2, KCNT2, FANCM, ARHGAP26, LRRCC1, KCNJ2, PRAMEF2, ZNF568, L3MBTL1, SRP72, CFAP46, PTPRB, ADCY2, OR5AS1, TP53, LPO, HYDIN, NRXN1, SLITRK6, ALKBH8, A1CF, MYL2, OR5AP2, PHIP, TARBP1, KCNH4, TEP1, DUS3L, SPTAN1, IL36G, WDR49, ATP1A2, SACK1B, RRP12, TBCK, PPRC1, NRF1, ARFGEF2, METAP1D, RPTOR, POLR1E, POLQ, CHRND, SEZ6, ATP9A, PA2G4, PAPOLG, MED6, FAT3, DOK2, CACNA1I, C9orf43, TSC22D1, WDFY4, SUPT16H, LGR6, MACF1, STARD9, PRF1, AGMO, PAK6, ZNF257, CBL, CACNA1S, ATR, ZNF404, DNM3, NME8, CAND1, PDGFRA, NPHS1, IGSF9B, AKTIP, BRMS1, PASD1, ALMS1, SACS, BRCA1, RGS10, ELOA, DIP2C, TTBK1, SHROOM4, MCM2, PAPOLB, TASOR, SETD5, GRID1, DIS3L, PRMT8, LAMB2, MYC, RAPGEF6, SPEN, SLC66A2, CCT2, PCLO, LRTOMT, CFAP47, PHEX, SLC28A2, SORBS1, EFEMP1, SLFN5, DMAC2, CEP126, SBF1, ORC1

Column: 1755-8794-7-2-S1.xls-S5-cIndels-Unnamed_6
Caption: A 5**1**  Additional file 1Contains tables of summaries of variants, variant lists, gene lists and pathway lists  Click here for file
Genes (42): CRELD1, TTN, ATP11B, ARHGAP35, IGFN1, FAT1, SNED1, RGPD3, DHX15, HERC1, ERMP1, MCM10, OR13C2, TFEB, PRG4, ASB15, ENO3, ALKBH8, PMEL, SGO2, TRPS1, CARMIL3, STXBP6, CDH17, WDR17, ADCK5, ACADS, WDR74, PTPN12, PTPRG, WDR4, PATL2, MTCH1, PRB4, WNT5A, DAAM2, MYRIP, RB1, HCN3, NUP43, MCCC1, TRIOBP

Column: 1755-8794-7-2-S1.xls-S6-SVs-Unnamed_12
Caption: A 5**1**  Additional file 1Contains tables of summaries of variants, variant lists, gene lists and pathway lists  Click here for file
Genes (231): HCN1, NOTCH3, TUFT1, FBXO34, RIMS2, RNGTT, SMG9, TPM3, RAP1B, DENND2D, HBA1, CRISPLD1, BTC, SCMH1, AXIN1, ZBTB20, BOK, FMNL2, SPATA6, PALS1, MOB2, EFNA5, TOP2B, MAPKAP1, GTPBP1, ATP8A1, GPC6, CD160, MIPOL1, SLC34A2, GCSH, ZNF555, HHIP, ZNF568, DNAJC3, FGF12, AFF3, PKD1, SCLT1, ARID2, ALDOA, SLC39A14, UTP20, CD6, PTPRM, GLT1D1, MTBP, PAM, THSD4, CDC27, SPATA17, ZNF551, LYPLA1, TEKT5, NSD1, CFAP210, TMEM116, KLHL1, WWC1, SLC38A8, DCLK2, RHBDD1, FAM107B, APP, RGS6, KHDRBS2, ARHGAP44, SEPTIN11, KCNIP4, TRMT10C, NRG1, SARS2, LAMA2, EML2, CDKN2A, GPC5, KCND2, PKP4, JMJD1C, AKAP13, ZNF284, FHIT, EPB41L4A, PTEN, RALGAPA1, TNIP3, SNAP25, DRC5, TMEM170B, SGIP1, EFHC2, MAGI3, SPIC, INSR, BTNL8, CUEDC1, PLXNB1, PLEKHA7, DPP6, GXYLT1, SNX29, SLC5A8, NPRL3, PSME4, PPP1R13L, LSP1, ZNF324B, SLC7A14, NTM, AMER1, CDH9, CEACAM3, ZNF33B, OPRK1, PDE4B, PI4KA, ARHGAP40, LDLRAD4, SLC35F1, PTPRD, CKAP5, MACROD2, TRHDE, PCSK5, SLC6A17, UNC80, AP1M1, HIVEP3, ZNF623, NPAS3, SLC38A4, FCF1, CNTN5, PIGN, STK33, ACTN4, DTHD1, ALPL, SDCBP, STXBP6, OR8U8, KIF18B, SLC25A21, PRICKLE1, TEC, MACROD1, ABCE1, THEMIS, CEP43, ZNF599, ANKRD11, GALNTL6, ZNF224, KCNQ1, ALK, TPCN2, CHD1, SLC1A7, PLPP1, GFRA2, OSBPL6, GRIN2A, ZNF112, ZFP62, SDHD, P3H3, ANK1, SPEF2, SRGAP3, LRP1B, MARCHF1, CHD9, UPP2, EHMT1, MTA3, DTNBP1, ZNF569, PDGFA, FAF1, CSMD1, BRD7, CNTN1, ARAP2, PRDX1, CDH13, PDE3A, NELL2, NAV3, SLC10A7, ADORA3, SPTAN1, EMCN, IKBKB, DGKB, WIPF2, EXOC4, MDGA2, LRRC4C, ADGRL3, CCDC90B, CLTCL1, CLNK, ZHX2, D2HGDH, CSMD2, ADAM2, CARD11, USH2A, NRXN3, MACF1, AGBL1, SUPT3H, PIK3C3, EEFSEC, FBXL17, GMFG, SUGCT, WWOX, GNB5, USP24, INPP4B, PUM1, FERMT2, ERN1, PDE4D, TIAM1, KIAA1217, ZNF827, ZNF331, ERC2, PAK4

Column: 1755-8794-7-2-S1.xls-S6-SVs-Unnamed_14
Caption: A 5**1**  Additional file 1Contains tables of summaries of variants, variant lists, gene lists and pathway lists  Click here for file
Genes (237): PSME4, SLC6A17, PLXNB1, STK33, RNF150, SLC45A2, CNTN1, EEFSEC, RBBP6, KCNG4, OXCT1, TEC, ITGBL1, TNIP3, EFHC2, HBA1, KLHL1, UNC80, PFDN2, ARID2, P3H3, EBF1, TXK, ZNF569, ZHX2, MOSMO, PLPP1, ZNF599, DTNBP1, FAM107B, GPC5, SNAP25, ACO2, CD6, KCNQ1, AGBL1, KCNIP4, YTHDC2, EHMT1, LENEP, RNGTT, TTC29, ZNF189, LRRC4C, EDEM1, GPC6, MACF1, SLC1A7, USH2A, MARCHF1, APP, ZNF224, NRG1, PSMA6, PAK4, BOK, NGEF, KIAA1217, DAB1, NVL, ZNF623, ANG, ANK1, FLT4, KCNMA1, REEP3, ALK, MDGA2, CPSF2, ATP9A, KDM2B, MIPOL1, AFF3, AMER1, ING5, CLTCL1, ZNF112, RIMS2, CAMK1D, GCSH, SLC35F1, LMBRD2, SLC5A8, PTPRM, ERC2, VEPH1, RHPN2, CDH9, PDE4D, SMAD1, RHBDD1, UGGT2, ADGRL3, LPP, TEKT5, ZNF555, SCMH1, DYNLT5, AMPD1, FGF12, TMEM184C, MYO16, GRIN2D, CNTNAP2, CSMD1, DPP6, SPATA17, OR51B5, TSHZ3, ATP8A1, ARHGAP44, GLCE, TMEM170B, ALPL, THEMIS, SLC34A2, DIP2B, GFRA2, ACTN4, NELL2, SUPT3H, IKBKB, CRISPLD1, SDHD, PTPRD, SNX29, FBXO34, SDCBP, PLEKHA7, PIGQ, CARD11, MTBP, XRCC1, PCSK5, KIF18B, FBXL17, PTEN, ARHGAP35, WWC1, TPCN2, CCR3, RTN4R, IL1RAPL1, MACROD2, SMG9, BRD7, DNAJC3, DOK6, TMEM116, INPP4B, NTM, IFT70A, FRAS1, TUFT1, RALGAPA1, SLC39A14, TIPE3, NSD1, TLN2, RSPO2, BTNL8, AXIN1, POM121L12, NOTCH3, ZBTB20, SPTAN1, TMEM132B, PRDX1, KLHL25, LDLRAD4, SCYL1, ALDOA, SLC35B4, PKP4, PDE3A, CNTN5, MARK4, SLCO4C1, DENND2D, PIGN, GXYLT1, CUEDC1, CNOT6, PDCD1LG2, KIAA1958, NREP, TESK2, EPB41L4A, CHD9, SYN3, SPTLC2, UPP2, KLK13, CSMD2, RXFP1, CATSPERD, RYR2, NRXN3, NAV3, SRGAP3, THSD4, PALS1, AK7, PKD1, MAPKAP1, LRP1B, EFNA5, GNB5, TIAM1, ITPR1, RAP1B, ANKRD11, NPAS3, CCDC90B, FMNL2, LRGUK, CFAP210, CATSPERB, KCND2, FGGY, MAGI3, MAB21L1, CLNK, PI4KA, ZNF324B, FERMT2, GALNTL6, FHIT, ZNF568, YLPM1, TPM3, DRC5, GARRE1, IGF2, ZNF264, CKAP5, ARAP2

Column: 1755-8794-7-2-S1.xls-S6-SVs-Unnamed_17
Caption: A 5**1**  Additional file 1Contains tables of summaries of variants, variant lists, gene lists and pathway lists  Click here for file
Genes (13): FHIT, TPM3, SLC34A2, ZNF331, LPP, ALK, CLTCL1, CARD11, CEP43, SRGAP3, EBF1, ARID2, NSD1

Column: 1755-8794-7-2-S1.xls-S8-Driver_genes-Table_S8_Driver_genes_prediction_results
Caption: A 5**1**  Additional file 1Contains tables of summaries of variants, variant lists, gene lists and pathway lists  Click here for file
Genes (252): PAPOLG, NBAS, DCHS2, PALM, NME8, SETD5, TTLL3, NAALADL2, KRT37, MYH4, KCNH4, NCKAP5, WDR49, SDK2, MED6, WDFY4, HERC1, RABGAP1L, LRTOMT, ATR, LRRC43, IL36G, SESN3, OR5AP2, ENO3, PTPRG, PLCB3, LAMB2, L3MBTL1, SCN5A, CAMSAP1, PNPLA1, FAM47C, FANCM, PA2G4, NPAS3, TRPS1, SPHKAP, ZFHX4, ERMP1, SPEN, ZNF404, SEZ6, OR4N4, CEP126, SLFN5, ATP1A2, SLITRK6, CFAP47, DHX15, CDH17, TSC1, DIS3L, ARPC4-TTLL3, LRRCC1, PMEL, NDN, ARFGEF2, CFAP46, LRRC49, KPNA6, RPTOR, A1CF, DIP2C, PARP9, RANBP3L, IGFN1, OR5M11, HNRNPA1, TASOR, ZMYND11, LMBRD2, WNT5A, WDR74, SRP72, PDE1C, MCCC1, CRELD1, PAXBP1, ARHGEF4, SMPD2, CYP2A13, PAPOLB, ACADS, KCNT2, CARMIL3, MUC16, HPS3, TRMT61A, ZNRF3, MIGA1, METAP1D, CDC27, ARHGAP26, BOD1L2, ARHGAP35, RAPGEF6, SRC, FOXN2, ZNF514, OR6C1, ZNF682, ATP13A3, SHROOM4, WDR17, THEM6, DUS3L, DNM3, PDGFRA, CACNA1S, LGR6, TBCK, STAT1, AKTIP, SORBS1, FAHD1, DOK2, C9orf43, MYC, PCDHA1, SPINK5, TEP1, ATP9A, PRMT8, FAT3, SPACA9, MYL2, ALMS1, ADCK5, GRID1, SAMD3, ZNF511, WDR4, TCTN3, DMAC2, ERO1A, BRCA1, MTBP, POLR1E, PRAMEF2, RBM5, PPP4R3A, TFEB, ALDH9A1, MCM2, SERPINE2, SGO2, PTPRB, PRKAR1B, ORC1, ASB15, SUPT16H, OR5AS1, DNAI3, PRF1, ELOA, CILP, CHD5, EFEMP1, ALKBH8, RGS10, USF3, RNF208, TTBK1, SMCP, PHIP, PPRC1, MTOR, IRAK3, XYLT2, BRMS1, SLC66A2, MMP7, LPO, ZNF613, WDR87, USP34, LAMA2, STXBP6, NPAT, NPHS1, TRIOBP, ZNF568, PPP1R3A, PHEX, PRPF38A, NRF1, PGBD4, MYRIP, CACNA1I, TSC22D1, C5, FAM167A, ATP11B, SBF1, ZNF142, SACK1B, PTCD2, MYO9A, HCN3, ADCY2, NUP43, TARBP1, IGSF9B, RB1, OBSL1, MTCH1, SLC28A2, NLRP5, DIO2, TTI1, PAK6, BAG1, CBL, NSG1, PRG4, TRAT1, NRXN1, PRCP, FAT1, PEG3, DOCK1, ZNF709, OR13C2, DAAM2, TP53, PCDHB15, SNED1, TRPC4AP, PTPN12, ZNF257, RRP12, PI4KA, PASD1, PRKG1, SERPINA1, PRB4, KCNJ2, CCT2, DOT1L, POLQ, CAND1, SPTAN1, CHRND, TTN, RGPD3, EP300, DOCK5, AGMO, DDN, TMEM132C, XKR5

Column: 1755-8794-7-2-S1.xls-S10-pathway_summary-Unnamed_1
Caption: A 5**1**  Additional file 1Contains tables of summaries of variants, variant lists, gene lists and pathway lists  Click here for file
Genes (29): PRKAR1B, ZNF682, PRAMEF2, MYRIP, ZNF514, NDN, CDC27, PAK6, ZNF142, PRKG1, SRC, ZNF404, ARHGEF4, PEG3, SORBS1, DHX15, WNT5A, PCLO, PPP4R3A, PLCB3, FANCM, DAAM2, LRP2, ZNF257, MCM2, ATP1A2, EFEMP1, PDGFRA, BRCA1
